Source: Rummagene, which extracts columns of genes from supplementary tables. Genes are given as human symbols even where the study used another organism, and not in the table's order.

Genes (19): GRIA2 ESR1 SLC45A3 FBXW11 BACE1 BAP1 PIK3R1 RELN CDC42 INPP5D DNMT3B NFIA AGTR1 E2F1 TCEAL1 CCND1 BMP7 BCL2L11 CCN2
Column: pone.0021253.s001.docx-0-Unnamed_2
Caption: Supporting **Table S1**  This table is a list of the experimentally validated gene targets compiled using the miRNA species that differed between slowly progressive and rapidly progressive IPF biopsies compared with normal lung biopsies.(DOCX)  Click here for additional data file

Paper: PMC3119674
